Paper: PMC2894790
Gene lists read by software from the paper's tables and supplementary files (Rummagene). Names were converted to human gene symbols, whatever the organism studied; row order is not kept.

Column: 1471-2350-11-96-S1.DOC-0-Genes_Nearby
Caption: array or we identified and used the best surrogate SNP available (see Additional file **1**)  Additional File 1Supplemental Table S1: Surrogates used in this study - as derived from the CEU HapMap  Click here for file
Genes (8): ACAN DOT1L DYM HMGA2 PTCH1 SCMH1 SPAG17 ZNF678
